Paper: PMC7486793
Gene lists read by software from the paper's tables and supplementary files (Rummagene). Names were converted to human gene symbols, whatever the organism studied; row order is not kept.

Column: medscimonit-26-e924710.nxml--Gene
Caption: risk genes for the OS model. The risk model for OS was as follows (**Table 2**)  Characteristics of risk APRGs in the prognostic modelHR (95% CI)CCR2LAMP1RELAATG12MBTPS2ATG9ANCKAP1ATG10DNAJB9
Genes (9): ATG10, ATG12, ATG9A, CCR2, DNAJB9, LAMP1, MBTPS2, NCKAP1, RELA
